Paper: PMC8524704
Source: Rummagene, which extracts columns of genes from supplementary tables. Genes are given as human symbols even where the study used another organism, and not in the table's order.

Column: etm-22-06-10835.nxml--Gene_name
Caption: Biosystems; Roche Diagnostics according to the manufacturer's instructions. The primer sequences are listed in **Table I**  Primers used in the reverse transcription-quantitative PCRXIAPc-IAP1c-IAP2hILP-2ML-IAPNAIPSurvivinApollonSOX2Bmi1OCT4NanogGAPDH
Genes (8): GAPDH, NAIP, BIRC7, XIAP, POU5F1, BIRC2, SOX2, BIRC3
